Paper: PMC12466133
Gene lists read by software from the paper's tables and supplementary files (Rummagene). Names were converted to human gene symbols, whatever the organism studied; row order is not kept.

Column: mmc1.pdf-0-Id
Genes (6): ARL4C, ASNS, CRABP2, HSPD1, ID3, PGR

Column: mmc1.pdf-1-UCHL1
Genes (30): ADAMTS8, ARHGAP29, ATF5, CDKN2A, CDKN2B, CILP2, CPM, CRELD2, CYGB, ENTREP1, FBLN1, FXYD6, FZD10, GNAZ, KCNK6, KIF1A, KLRB1, LTB, MSX1, MTHFD2, NT5E, NXNL2, PSAT1, RAB29, RBP4, SCGB2A1, SDF2L1, SLC38A1, TNFRSF18, VIM
